Paper: PMC13721481
Gene lists read by software from the paper's tables and supplementary files (Rummagene). Names were converted to human gene symbols, whatever the organism studied; row order is not kept.

Column: 12943_2026_2759_MOESM1_ESM.docx-0-Writer
Genes (15): AARS1, AARS2, ACAT2, EP300, HAT1, KAT2A, KAT2B, KAT5, KAT7, KAT8, LDHA, NAA10, NAA20, NDP, PARK7

Column: 12943_2026_2759_MOESM1_ESM.docx-0-Eraser
Genes (11): HDAC1, HDAC2, HDAC3, HDAC5, HDAC8, HDAC9, NDP, SIRT1, SIRT2, SIRT3, SQLE

Column: 12943_2026_2759_MOESM2_ESM.docx-0-Lactylated_substrate
Genes (23): ABCF1, AKR1B10, APOC2, ARHGDIB, BLM, CD274, CD44, DHX15, ENO1, ENSA, IGF2BP3, IMMT, KDM1A, METTL3, MRE11, NHEJ1, PARP1, PRDX1, RPA1, SNRPA, STAT1, XRCC1, ZMIZ1

Column: 12943_2026_2759_MOESM2_ESM.docx-0-Catalyzing_enzyme
Genes (8): AARS1, EP300, HAT1, HDAC2, KAT2A, KAT5, KAT8, PARK7
